Paper: PMC9481385
Gene lists read by software from the paper's tables and supplementary files (Rummagene). Names were converted to human gene symbols, whatever the organism studied; row order is not kept.

Column: JIR2022-6450721.nxml--Symbol
Caption: with the sequence information given in Table 2. The antibodies used are listed in **Table 3**  Antibodies, dilution rates, the catalogue numbers, and the manufacturersCCL7ZO-1TWIST1SNAI1SLUGCD86CD206SPI1GAPDHF4/80
Genes (8): TJP1, SPI1, SNAI2, TWIST1, CD86, CCL7, CD163, SNAI1

Column: JIR2022-6450721.nxml--Antibodies
Genes (9): SNAI1, TJP1, CD86, TWIST1, MRC1, SPI1, CCL7, GAPDH, SNAI2
